Paper: PMC9925380
Source: Rummagene, which extracts columns of genes from supplementary tables. Genes are given as human symbols even where the study used another organism, and not in the table's order.

Column: 41588_2022_Article_1284.nxml--Functional_consequence; 41588_2022_Article_1284.nxml--Unnamed_12
Caption: a large-scale meta-analysis of European populations (EUR)7 and biobank data of FinnGen data release **2**  New AF risk loci identified in the cross-ancestry meta-analysisSEPLEKHN1SPENNDUFS5PALMDDCKLIN54PFDN1HDGFL1FILIP1ALDH8A1CDHR3EXT1TRIM32CCDC7TMEM273ZMIZ1STIM1SPON1SESN3GPR19HCFC2UBE3BRPH3AMICU2KLF12MYH11NFATC1NOP53KIAA1755CCDC116MEI1PTCHD1ZIC3
Genes (5): HCFC2, FGF13, SYNE1, PTCHD1, ZNF689

Column: 41588_2022_Article_1284.nxml--Nearby_gene
Genes (22): MICU2, KLF12, PALMD, SPON1, STIM1, HCFC2, CCDC7, EXT1, MOB1B, APOLD1, ZMIZ1, KIAA1755, MYH11, RPH3A, RHBDL2, PTCHD1, CDHR3, MEI1, SDF2L1, BICRA, LIN54, NFATC1

Column: 41588_2022_Article_1284.nxml--Annotated_gene
Genes (33): FILIP1, NOP53, CCDC7, NFATC1, TMEM273, LIN54, TRIM32, ZIC3, UBE3B, CDHR3, CCDC116, ZMIZ1, MEI1, SPEN, KLF12, PTCHD1, PLEKHN1, NDUFS5, GPR19, SESN3, EXT1, MYH11, PALMD, MICU2, ALDH8A1, DCK, RPH3A, HDGFL1, SPON1, KIAA1755, STIM1, HCFC2, PFDN1

Column: 41588_2022_1284_MOESM4_ESM.xlsx-ST01-Unnamed_7
Caption: An overview of the study design is shown in Fig. **1**  Supplementary Tables 1–20
Genes (23): CUX2, ZNF689, LRMDA, KCND3, CAND2, ITPR2, NEURL1, SYNE2, FANCC, GJA5, ZFHX3, FGF13, NEBL, HCFC2, RAB1A, PTCHD1, PPFIA4, AKAP6, CTNNA3, CAV1, KCNN2, ARHGAP10, SYNE1

Column: 41588_2022_1284_MOESM4_ESM.xlsx-ST01-Unnamed_8
Caption: An overview of the study design is shown in Fig. **1**  Supplementary Tables 1–20
Genes (30): GORAB, HP, ESR2, PTCHD1, RAB1A, SOX5, SYNE1, KLHL38, SPATS2L, CTNNA3, FANCC, LRMDA, SSPN, TBX5, ARHGAP10, PITX2, PPFIA4, NEURL1, NEBL, HCFC2, KCNN2, KCND3, CAND2, ZNF689, CAV1, HAND2, FGF13, ACP6, CUX2, AKAP6

Column: 41588_2022_1284_MOESM4_ESM.xlsx-ST03-Unnamed_4
Caption: An overview of the study design is shown in Fig. **1**  Supplementary Tables 1–20
Genes (6): NEURL1, NEBL, AKAP6, PPFIA4, FANCC, ZFHX3

Column: 41588_2022_1284_MOESM4_ESM.xlsx-ST03-Unnamed_5
Caption: An overview of the study design is shown in Fig. **1**  Supplementary Tables 1–20
Genes (10): FANCC, NEURL1, PPFIA4, TBX5, PITX2, HP, HAND2, GORAB, AKAP6, NEBL

Column: 41588_2022_1284_MOESM4_ESM.xlsx-ST03-Unnamed_10
Caption: An overview of the study design is shown in Fig. **1**  Supplementary Tables 1–20
Genes (7): AKAP6, PLXDC2, AOPEP, ZFHX3, NEURL1, TBX3, MYOG

Column: 41588_2022_1284_MOESM4_ESM.xlsx-ST03-Unnamed_11
Caption: An overview of the study design is shown in Fig. **1**  Supplementary Tables 1–20
Genes (13): HAND2, ZFHX3, AKAP6, TBX3, ATP5MK, PLXDC2, SH3PXD2A, CHI3L1, TBX5, PITX2, FAM241A, AOPEP, SELL

Column: 41588_2022_1284_MOESM4_ESM.xlsx-ST04-Unnamed_7
Caption: An overview of the study design is shown in Fig. **1**  Supplementary Tables 1–20
Genes (103): KIAA1755, ARHGAP10, INKA2, PLEKHA3, KCNN2, MEI1, NEBL, CDKN1A, FILIP1, SPATS2L, BICRA, CASQ2, GATA5, CEP68, NCOR2, WIPF1, ZMIZ1, APOLD1, ETV1, KIF3C, CAV1, FBRSL1, RPL3L, RHBDL2, SYNPO2L, CUX2, SLIT3, ZNF292, THRB, GJA5, ORC4, CREB5, SNRNP27, METRN, CLIC6, PDCD4, MYH11, ESR2, STIM1, XXYLT1, HIP1R, LHX3, KCNH2, YARS2, NEURL1, FRMD4B, SPON1, KCNJ5, CASZ1, NACA, EXT1, SCN5A, DBX1, LIN54, USP34, RPH3A, GMPR, DPF3, MYH6, WDR1, CCDC7, HCFC2, TUBA8, MYOCD, ERBB4, MICU2, IRF2BPL, CAND2, NUCKS1, IGF1R, AOPEP, CDHR3, LRMDA, XPO7, SDF2L1, MYO18B, PALMD, PMFBP1, PTCHD1, NFATC1, JMJD1C, PCID2, BHLHE41, KLF12, CEP85L, FAM133B, MSL2, MOB1B, LRIG1, HAND2, AGO2, SMAD7, MYOG, CAMK2D, TBX5, POLR2A, GET4, KDM1B, SLFNL1, MAPT, ZEB2, AKAP6, EPHA3

Column: 41588_2022_1284_MOESM4_ESM.xlsx-ST04-Unnamed_8
Caption: An overview of the study design is shown in Fig. **1**  Supplementary Tables 1–20
Genes (147): CCDC7, TAB2, FOCAD, PHLDB2, PALMD, CAV1, NEBL, SOX5, F10, CASQ2, ESR2, IRF2BPL, LRMDA, PFDN1, KCNN2, IGF1R, ERBB4, GNB4, HCFC2, PTK2, MICU2, ASAH1, PRIM1, PLEKHN1, CEP68, TMEM116, TBX5, NUCKS1, DOK2, CAND2, ARHGAP10, ADAM15, MYOZ1, HSPG2, OSBPL9, GMCL1, PCCB, ACP6, TMEM273, PTCHD1, ATP5MK, SPATS2L, PITX2, VPS37B, NFATC1, KIF3C, SIRT1, SCN10A, MYOCD, QSOX2, FGF5, MAPT, ARNT2, PPFIA4, XXYLT1, EPHA3, HP, HAND2, MYH11, MEI1, SPEN, MBD5, DCAF4, ALDH8A1, SESN3, AKAP6, DNM1L, KIAA1755, KCNH2, NOP53, CAMK2D, HDGFL1, NDUFS5, IKZF3, SLIT3, GORAB, SPON1, TUBA8, NAV2, KCNJ2, SCMH1, RPL3L, FBRSL1, KLHL3, STIM1, GET4, KDM1B, SLCO4A1, RPS10, SSPN, ZMIZ1, HSF2, SLC27A6, NKX2-5, CDKN1A, TNFSF12, CASZ1, MYO18B, CDK6, KCND3, DGKB, DEMA1, ZNF292, CIAO3, EFNA5, FDFT1, CEP85L, MANBA, ZIC3, PDCD4, LIN54, REEP3, AOPEP, UBE3B, CCDC116, CREB5, RPRML, NEO1, LRIG1, CRK, GPR19, FBXO32, CFL2, MYH6, SMAD7, PHLDA1, WDR1, EXT1, RUNX1, DCK, ATXN1, NCOR2, REEP1, TLE3, NR3C1, BLID, RPH3A, ZEB2, CDHR3, FILIP1, FKBP7, LYZ, THRB, WIPF1, FRMD4B, TRIM32, KLF12

Column: 41588_2022_1284_MOESM4_ESM.xlsx-ST05-Unnamed_5
Caption: An overview of the study design is shown in Fig. **1**  Supplementary Tables 1–20
Genes (15): ZPBP2, KIAA1755, CAND2, SYNPO2L, SPEN, EPHA3, MYO18B, GSDMB, CUL4A, NACA, TTN, CAMK2G, THAP9, SUN1, SCN10A

Column: 41588_2022_1284_MOESM4_ESM.xlsx-ST06-Supplementary_Table_6_AF-associated_genes_identified_by_transcriptome-wide_association_study_using_GTEx_heart_tissues
Caption: An overview of the study design is shown in Fig. **1**  Supplementary Tables 1–20
Genes (172): SEC24C, SF3B1, MYOZ1, CTXND1, NDUFB10, UBE2D3, CEP68, HLTF, SCN10A, SEC23IP, MAPT, PFDN1, PRKRA, KDM3B, MIX23, GNB4, SH3PXD2A, CDKN1A, NPTXR, RDH5, ANTKMT, COPS4, SYNPO2L, VPS37B, SEC31A, GPR85, FBXO32, PLN, NACA, REEP2, DNAJC12, PAPLN, ZSWIM8, CASQ2, AGAP5, CCT2, SSPN, MED1, PPP1R1B, USP28, ZBTB7B, ERBB2, FBXL20, UBE2L3, TYW5, MAIP1, SCMH1, PGP, LRRC10, CIAO3, RNF11, KCNJ5, TNNT3, NTMT2, PMVK, CFAP410, PIK3C2B, PNMT, JAM2, XPO7, SLC27A6, MYPN, WIPF1, PSMB7, ESR2, TMEM40, PITX3, DCST2, IL6R, IGF1R, TPMT, DPCD, SYNE2, PCM1, BAZ2A, NEURL1, SEMA3C, HERC4, FKBP7, DEK, CGA, SLC25A26, MSH5, CCDC116, BHLHE41, ITGB1, FAM13B, DESI1, GPR155, MTSS1, NR3C1, PCCB, C2orf69, GSDMB, HPS6, BTRC, AKAP6, GJA1, KLF12, THRB, SLC2A9, MTHFD1, PROZ, SIRT1, C4A, STN1, TBX5, ORMDL3, ZNF292, FTCDNL1, PGAP3, MXD1, NKX2-5, ACVR2A, USP36, SLC35A1, PHLDB2, ZNF664, RPL3L, ASAH1, PKP2, POFUT4, AOPEP, PSMD3, MMP11, FBN2, ZBTB38, WNT3, FBXL22, HAGHL, IKZF3, KDM1B, BLOC1S1, CBX6, RNF144B, STIM1, PEX26, SNAPIN, FOXK1, ARNT2, PERM1, PBXIP1, MICU2, SLC16A12, C5orf47, ORC3, CAV2, ABHD17C, CFL2, TES, SPATS2L, TBL3, MBD5, CAV1, YDJC, RIOK1, PLAU, CAVIN4, LIN54, BRICD5, BNIP1, GMCL1, CCDC134, CCDC92, CPEB4, FAM43A, REEP3, ADAM15, TFDP1, PRRX1, DPF3, TCHP

Column: 41588_2022_1284_MOESM4_ESM.xlsx-ST07-Supplementary_Table_7_Enrichment_analysis_of_transcription_factor_using_ChIP-seq_dataset
Caption: An overview of the study design is shown in Fig. **1**  Supplementary Tables 1–20
Genes (34): RBBP4, HDAC3, TAL1, TBX5, FLI1, CEBPD, EHMT2, TF, GATA2, FOS, SS18, HMGB1, ETS1, MED1, YY1, JUN, RBPJ, RELA, NFATC1, MYOD1, EP300, NFE2L2, TCF21, GATA4, BRD4, HDAC1, JUNB, ERG, HDAC2, BRD9, ESRRG, SMAD2, MLXIP, MYC

Column: 41588_2022_1284_MOESM4_ESM.xlsx-ST12-Supplementary_Table_12_Primers_for_quantitative_real-time_PCR
Caption: An overview of the study design is shown in Fig. **1**  Supplementary Tables 1–20
Genes (9): KCND3, RPS28, HCN4, KCNH2, KCNN3, CAMK2D, NEBL, KCNJ5, TTN

Column: 41588_2022_1284_MOESM4_ESM.xlsx-ST13-Unnamed_5
Caption: An overview of the study design is shown in Fig. **1**  Supplementary Tables 1–20
Genes (16): PPFIA4, KCNN2, HCFC2, ZFHX3, LRMDA, CUX2, AOPEP, PTCHD1, FGF13, NEURL1, EYA4, NEBL, CAV1, FANCC, AKAP6, SYNE2

Column: 41588_2022_1284_MOESM4_ESM.xlsx-ST13-Unnamed_6
Caption: An overview of the study design is shown in Fig. **1**  Supplementary Tables 1–20
Genes (22): AOPEP, TBX5, BCAT1, NEBL, HAND2, NEURL1, PITX2, LRMDA, CAV1, PPFIA4, HCFC2, FANCC, ESR2, FGF13, CEP68, CUX2, HP, AKAP6, GORAB, PTCHD1, KCNN2, EYA4
